Paper: PMC6742470 (part 1 of 2)
Source: Rummagene, which extracts columns of genes from supplementary tables. Genes are given as human symbols even where the study used another organism, and not in the table's order.

Column: pone.0222459.s003.xlsx-Comprehensive_annotation_file-gene_symbol
Caption: uORFs. In contrast, the provided, comprehensive uORF annotation file contains 1933 uORFs (Table 1, **S2 Table**)  Lists of uORFs in the comprehensive and in the experiment-specific annotation files.(XLSX)  Click here for additional data file
Genes (1682): A4GALT, AADAT, ABCB8, ABCC5, ABCE1, ABHD2, ABHD8, ABI1, ABL1, ACAA2, ACADM, ACAP2, ACAT2, ACOT7, ACTMAP, ACTR2, ACVR1, ACVR2B, ADAM12, ADAM9, ADAMTS3, ADAR, ADAT3, ADCY7, ADGRB1, ADGRB2, ADGRL3, ADH5, ADNP, ADORA1, ADORA2B, ADSS2, AGBL5, AGGF1, AGO3, AGPAT4, AHDC1, AHI1, AIP, AIRIM, AJUBA, AKAP1, AKAP10, AKAP8L, AKAP9, AKIRIN1, AKR1A1, AKT1, AKT1S1, AKT2, ALAS1, ALDH1B1, ALDH3A2, ALG12, ALG5, ALG8, ALKBH2, ALKBH7, ALKBH8, AMIGO2, AMOTL1, AMZ2, ANAPC1, ANAPC11, ANG, ANGEL2, ANK2, ANKH, ANKRA2, ANKRD11, ANKRD13C, ANKRD49, ANKRD52, ANO6, ANP32E, AP1AR, AP1G1, AP4E1, AP5M1, APCDD1, APMAP, APOL2, AQR, ARAF, ARAP1, AREL1, ARFRP1, ARHGEF11, ARID1B, ARID2, ARID3A, ARL15, ARL2, ARL2BP, ARL4A, ARL5A, ARL6, ARL6IP1, ARL8B, ARMC1, ARPC4, ASB7, ASCC3, ASIC1, ASNSD1, ASS1, ASXL2, ATAD2, ATAD5, ATF2, ATF4, ATF5, ATG3, ATG4C, ATG4D, ATG5, ATP11B, ATP13A2, ATP2A2, ATP2B1, ATP2B4, ATP2C1, ATPAF2, ATRAID, ATRX, ATXN1, AUP1, AURKAIP1, AZI2, B3GNT5, B4GALT3, B4GALT4, B4GALT7, BACE1, BAHCC1, BAP1, BBC3, BBIP1, BBX, BCKDK, BCL2L1, BCL2L11, BCL2L2, BCL9, BCLAF1, BECN1, BET1, BEX3, BIRC2, BIVM, BLCAP, BLTP3B, BLZF1, BMAL1, BMAL2, BMI1, BMP2, BMPR2, BOC, BPGM, BPHL, BPNT2, BRMS1, BROX, BRWD1, BRWD3, BSG, BTAF1, BTG1, BTN2A2, BTN3A1, BUD31, BZW1, BZW2, C11orf24, C14orf119, C17orf100, C1QTNF6, C1RL, C1orf159, C1orf21, C21orf58, C2CD3, C6orf62, CA11, CAB39L, CABIN1, CACUL1, CACYBP, CALHM2, CALM2, CAMTA2, CANT1, CAPN10, CAPNS1, CAPZA1, CARD11, CASC3, CASKIN2, CASP3, CBLL1, CBLN3, CBX6, CBX7, CCAR1, CCDC106, CCDC117, CCDC120, CCDC142, CCDC169-SOHLH2, CCDC186, CCDC88A, CCDC90B, CCDC92, CCNB1IP1, CCNC, CCNH, CCNI, CCNK, CCNL1, CCP110, CCSER2, CCT6A, CD46, CD63, CD70, CDC25C, CDC27, CDC42BPA, CDC42BPB, CDC42EP1, CDC42EP4, CDC42SE1, CDH7, CDIPT, CDK16, CDK17, CDK8, CDKL2, CDKN2B, CDKN2C, CDR2L, CDT1, CEMIP2, CENPK, CENPL, CENPN, CENPO, CENPQ, CEP104, CEP128, CEP15, CEP19, CEP290, CEP350, CEP43, CEP68, CEP78, CEP89, CERCAM, CES2, CFLAR, CGGBP1, CHCHD4, CHCHD7, CHIC2, CHID1, CHMP2B, CHST1, CHST12, CHST15, CHST2, CHST3, CHSY1, CIAO2A, CIB2, CILK1, CIPC, CISD1, CKS1B, CLASP1, CLCF1, CLCN3, CLCN4, CLCN5, CLDN4, CLMB, CLN3, CLOCK, CLPP, CMAS, CMSS1, CNDP2, CNEP1R1, CNIH3, CNOT1, CNOT7, CNOT9, COA1, COA4, COL1A2, COL3A1, COLGALT1, COMMD7, COPB1, COQ4, COX10, COX16, COX20, CPSF2, CPSF3, CRACR2A, CREB3, CREB3L4, CREBL2, CRKL, CRLS1, CRY1, CSDE1, CSNK1A1, CTCF, CTDNEP1, CTDSPL, CTNND1, CTNS, CTPS1, CTR9, CTTN, CUEDC2, CUL3, CUL5, CUX1, CWC27, CXXC4, CYB561A3, CYB5A, CYGB, CYLD, CYP39A1, CYTIP, DACH1, DAG1, DARS2, DAXX, DCAF11, DCAF12, DCAF16, DCAF6, DCHS1, DCLRE1A, DCLRE1B, DCP2, DCUN1D3, DDB2, DDC, DDHD2, DDX19A, DDX23, DDX46, DEDD, DEF8, DEMA1, DENND5A, DEPDC1, DEPDC5, DESI2, DEXI, DHRS12, DHRS13, DHRS7B, DHTKD1, DHX30, DHX34, DIXDC1, DLAT, DMXL2, DNAJB11, DNAJB2, DNAJC19, DNAJC2, DNAJC22, DNAJC7, DPH2, DR1, DRAM2, DROSHA, DST, DTNA, DVL1, DYRK1B, DYRK2, E2F1, EBAG9, EBPL, ECHDC1, ECSIT, ECT2, EDC3, EDEM1, EDEM2, EFNB1, EFNB2, EFR3A, EGLN2, EHD3, EI24, EIF2D, EIF2S3, EIF4G1, EIF4G2, EIF5, EIF6, EIPR1, ELFN1, ELK4, ELOVL1, ELP6, EMB, EMC6, EMC8, EMC9, EMD, ENDOG, ENO1, ENTPD4, ENTPD7, EP300, EPC1, EPHA5, EPN1, EPN2, EPRS1, EPS15, ERBIN, ERCC6L2, ERCC8, ERG28, ERGIC2, ERVMER34-1, ESRRA, ETF1, ETV4, EVC, EVL, EXO1, EXOC5, EXT1, EXT2, EXTL2, EYA4, EZH1, FAABTP, FADD, FAM111A, FAM120A, FAM120AOS, FAM13B, FAM220A, FAM234A, FAM53C, FANCI, FASTK, FASTKD1, FASTKD2, FASTKD4, FASTKD5, FBN2, FBXL13, FBXL19, FBXL4, FBXO5, FBXO8, FBXO9, FBXW11, FBXW2, FBXW5, FEM1B, FEM1C, FGF5, FGFR1, FGFR1OP2, FGFR2, FIP1L1, FIS1, FIZ1, FKRP, FKTN, FLAD1, FLCN, FLI1, FMN2, FNDC3A, FNDC3B, FOXG1, FOXM1, FRAS1, FTSJ1, FTSJ3, FURIN, FUT1, FUZ, FYCO1, FYRD1, FZD1, FZD3, FZD5, FZD6, G6PD, GADD45A, GALM, GALNT18, GALNT4, GAS1, GBA2, GDAP2, GDE1, GEMIN6, GFM2, GGA1, GGPS1, GHITM, GLIPR1, GLP2R, GLRX5, GLT8D1, GMCL1, GNAL, GNAO1, GNAZ, GNB1, GNE, GNPAT, GOLGA3, GOLGA4, GOLIM4, GOLPH3, GOLT1A, GPAT4, GPATCH4, GPBP1, GPBP1L1, GPD2, GPNMB, GPR107, GPR156, GPR162, GPR176, GPR19, GPR39, GPR75-ASB3, GPRC5A, GPRIN1, GPSM2, GPT2, GRB10, GRID1, GSK3B, GSTCD, GTF3A, GTF3C6, GUCD1, GUCY1A1, GUF1, H2AZ1, H3C6, HAX1, HCFC1, HDAC5, HDLBP, HELQ, HELZ, HERPUD2, HIGD2A, HIPK1, HIPK3, HIRA, HIVEP2, HMGN5, HMGXB3, HMGXB4, HNRNPF, HNRNPUL1, HOMER1, HOMER2, HOXB13, HOXC4, HPCAL1, HPS1, HPS4, HRAS, HS3ST3B1, HSBP1, HSDL2, HSPA2, HSPBP1, HTT, HUWE1, HYCC2, IARS1, IBTK, ICE1, ICE2, IDS, IFNAR1, IFRD2, IFT122, IFT22, IFT52, IGBP1, IGF1R, IGSF3, IGSF8, IKBIP, IKBKB, IKZF5, IL24, IL31RA, IL4I1, IL6R, IL6ST, INAFM2, ING5, INHBA, INO80, INO80E, INPP5A, INTS14, IP6K1, IPO7, IRAK1BP1, IRF2BPL, IRS1, ISG20L2, ITCH, ITGA1, ITGB1BP1, ITGB5, ITPRIPL2, IVNS1ABP, IWS1, JADE1, JAG2, JAKMIP2, JKAMP, JOSD1, JOSD2, JTB, KANSL3, KARS1, KAT6A, KATNAL1, KATNB1, KBTBD2, KCNJ8, KCNMA1, KCNN4, KCTD10, KDF1, KDM4C, KDM5A, KDM5C, KEAP1, KHDC1, KHK, KIAA0319L, KIAA1191, KIDINS220, KIF16B, KIF18A, KIF1C, KIF21A, KIF2A, KIF3B, KIF3C, KIF5B, KIRREL1, KIRREL3, KITLG, KIZ, KLC2, KLF4, KLF6, KLF9, KLHL15, KLHL24, KLHL5, KMT5C, KRI1, KRT8, KXD1, LARS2, LAYN, LCMT1, LCOR, LGI2, LHFPL6, LIG1, LINGO1, LMAN2, LMBR1, LMBR1L, LMTK2, LNP1, LPGAT1, LRATD2, LRFN3, LRIG1, LRIG2, LRIG3, LRP10, LRRC14, LRRC37B, LRRC42, LRRC45, LRRC61, LRRC8A, LRRC8B, LSM1, LSM10, LSR, LTAP1, LURAP1L, LY6D, LYPLA2, LYSMD1, LYSMD3, LYSMD4, LZIC, LZTR1, M6PR, MAD1L1, MAF1, MAGOHB, MALSU1, MAN1A2, MAN1B1, MANEA, MANEAL, MANF, MANSC1, MAP2K3, MAP3K11, MAP3K13, MAP3K8, MAP7D1, MAPK4, MAPK6, MAPKAP1, MAPKAPK3, MAPKAPK5, MARCHF3, MARCHF4, MARCHF5, MARCHF9, MARK2, MARK3, MATCAP1, MATN2, MAVS, MBD4, MBD6, MBNL1, MBNL2, MBOAT1, MBTPS1, MCM8, MCRS1, MCUR1, MDGA1, MDM2, MECP2, MECR, MED1, MED13, MED13L, MED16, MEGF8, MET, METTL16, METTL23, METTL25B, METTL2B, METTL4, MFAP3, MFF, MFN1, MFN2, MGAT1, MGAT2, MGAT4B, MGAT5, MGLL, MGME1, MICU1, MIER1, MINDY1, MINDY2, MINDY3, MINK1, MIOS, MIS18A, MKKS, MKNK1, MKRN2, MLEC, MLLT3, MMADHC, MMGT1, MMS22L, MN1, MON1B, MORN2, MORN4, MOSPD2, MOSPD3, MPG, MPHOSPH10, MPHOSPH9, MRPL11, MRPL18, MRPL20, MRPL24, MRPL37, MRPL40, MRPL53, MRRF, MRS2, MRTFA, MSANTD4, MSL1, MTA3, MTF1, MTF2, MTFR1, MTFR1L, MTMR11, MTMR14, MTMR2, MTMR6, MTR, MYEOV, MYL6B, MYO10, MYO19, MYO9A, MYO9B, MYPOP, N4BP2L2, NAA16, NAA60, NADK2, NAGK, NARS1, NBEAL1, NBN, NBPF1, NBPF14, NCAPD2, NCAPG2, NCAPH2, NCK2, NCKAP5L, NCOA3, NCOA6, NCOA7, NCOR1, NDC1, NDC80, NDST1, NDST2, NDUFAF8, NDUFS8, NEK4, NEMF, NETO2, NF1, NF2, NHP2, NIPA2, NIPAL3, NIPBL, NIT1, NKAPD1, NLGN2, NME7, NNMT, NOL6, NOTCH2, NPAT, NPDC1, NR1D1, NR1D2, NR1H2, NR2F6, NRARP, NRAS, NRBF2, NRDC, NRG2, NRIP1, NRP1, NRSN2, NSMCE1, NSMF, NSUN3, NSUN6, NSUN7, NTM, NUCLEOLIN, NUDT2, NUDT21, NUDT3, NUDT5, NUMB, NUP58, NUP88, NXPE3, NXT1, ODC1, ODF2L, OFD1, OLFML3, OPA1, ORAI2, OSR2, OTUD4, P2RX5, P2RY2, P4HTM, PABIR2, PAFAH1B1, PAK4, PALS1, PAM, PANX1, PAPOLA, PAQR5, PARD3, PASD1, PCDH9, PCDHA6, PCDHGC3, PCGF5, PCIF1, PCM1, PCNA, PCNX1, PCNX3, PCNX4, PCSK7, PDCD10, PDCD7, PDE8A, PDGFA, PDGFRA, PDIK1L, PDS5A, PDS5B, PDZD8, PEAK1, PELO, PEX2, PEX26, PGAP6, PGBD1, PHC3, PHF12, PHF20, PHF20L1, PHF21A, PHF3, PHF6, PHGDH, PHTF1, PI4KB, PIBF1, PIDD1, PIGC, PIGM, PIK3R2, PIKFYVE, PIP4P1, PIP5K1A, PITPNM1, PITX1, PKIA, PKIG, PKM, PKN3, PLAA, PLEKHA3, PLK4, PLOD3, PLP2, PLPPR2, PLXNB2, PNISR, PNMA2, POFUT3, POGLUT2, POLD2, POLE4, POLG, POLG2, POLR1D, POLR2I, POLR2K, POLR2M, POLR3H, POM121, POM121C, POMGNT2, POMK, POPDC1, POPDC3, POT1, PPARD, PPIL1, PPIP5K2, PPM1A, PPM1B, PPM1F, PPP1R15A, PPP1R15B, PPP1R16A, PPP1R26, PPP2R3C, PPP2R5E, PPP4R3B, PPP6R1, PPP6R2, PPP6R3, PPTC7, PRDM4, PREB, PRELID1, PRKCSH, PRKD3, PRKX, PRMT2, PROSER1, PRR11, PRR14, PRR5-ARHGAP8, PRR5L, PRR7, PRRT3, PRSS12, PRSS23, PSEN1, PSEN2, PSKH1, PSMA4, PSMC5, PSMD9, PSPH, PTBP3, PTEN, PTGES2, PTP4A1, PTP4A2, PTPN13, PTPN4, PTPRA, PTPRF, PTRH2, PUS1, PWP1, PYCARD, PYGO2, R3HDM1, R3HDM2, RAB11FIP2, RAB12, RAB17, RAB22A, RAB31, RAB34, RAB3IP, RAB9A, RABL6, RAD23B, RAD52, RAD54L2, RAF1, RAI1, RALGPS2, RALY, RARS1, RASA1, RASGEF1C, RASL10B, RASSF2, RASSF4, RB1CC1, RBCK1, RBIS, RBM10, RBM17, RBM23, RBM38, RBM39, RBSN, RCC1, RCC1L, RDH10, RECQL, RECQL4, RELL2, REST, RFC1, RFC5, RFLNA, RHBDD3, RHNO1, RHOA, RHOB, RHOQ, RIC1, RIC8A, RINT1, RIOK1, RIPK2, RIPOR1, RITA1, RMI1, RNF10, RNF103, RNF11, RNF13, RNF138, RNF139, RNF14, RNF144A, RNF145, RNF152, RNF167, RNF168, RNF182, RNF2, RNF213, RNF24, RNF26, RNF34, RNF40, RNF41, RNF43, RNF6, RNF8, RNFT1, RNMT, RPA2, RPA3, RPGR, RPL14, RPL30, RPP25, RPP30, RPP38, RPRD1A, RPS10, RPS12, RPS23, RPS26, RPS27L, RRAGC, RRS1, RSPRY1, RTEL1, RUSC2, RWDD1, S100A14, SAC3D1, SACK1G, SAR1B, SAT1, SAV1, SBF1, SBF2, SCAF11, SCAF4, SCAF8, SCAP, SCARB1, SCD5, SCLT1, SCMH1, SCML1, SCN2A, SCN5A, SCN9A, SCPEP1, SDHB, SEC11C, SEC14L1, SEC22C, SEC23A, SEC31A, SELENOF, SEMA3E, SEMA6A, SEPTIN7, SERF2, SERINC3, SERPINH1, SERTAD2, SERTAD3, SESN1, SET, SETD1A, SETD1B, SETD4, SETD5, SF3B3, SFMBT1, SFSWAP, SGK3, SGMS1, SGSM3, SH2B3, SH2D4A, SH3BP4, SH3BP5L, SH3RF2, SHB, SHLD2, SIAH2, SIDT2, SIM2, SIMC1, SIPA1, SIPA1L3, SIRT2, SIX2, SKA2, SLAIN2, SLC10A3, SLC13A3, SLC16A14, SLC20A1, SLC20A2, SLC24A1, SLC25A26, SLC25A38, SLC25A39, SLC25A40, SLC25A44, SLC26A2, SLC27A4, SLC2A3, SLC30A4, SLC30A5, SLC30A9, SLC33A2, SLC35A4, SLC35A5, SLC35B1, SLC35B4, SLC35C1, SLC35E3, SLC35F5, SLC35G2, SLC35H1, SLC37A1, SLC38A1, SLC38A10, SLC39A11, SLC39A6, SLC39A8, SLC39A9, SLC41A1, SLC44A1, SLC45A3, SLC5A6, SLC61A1, SLC6A15, SLC71A1, SLC71A2, SLC7A1, SLC7A11, SLC7A6, SLC9B2, SLC9D1, SLCO5A1, SLF2, SLMAP, SLU7, SLX4, SMAD4, SMAD5, SMAD6, SMAD7, SMAGP, SMC4, SMC5, SMCR8, SMG5, SMIM15, SMIM3, SMOC1, SMPD4, SMUG1, SMURF2, SNN, SNRNP25, SNRPA, SNRPD1, SNTB1, SNX13, SNX17, SNX3, SOCS4, SOX12, SOX4, SP3, SPAG5, SPAST, SPATS2, SPDL1, SPHK2, SPINDOC, SPMIP4, SPOP, SPRED2, SPRING1, SPRY2, SRC, SRCAP, SRD5A1, SREBF2, SRF, SRPRA, SSBP4, SSC4D, SSH2, SSR1, ST20-MTHFS, ST3GAL1, ST3GAL2, ST3GAL3, ST6GALNAC4, STAG1, STAM2, STAMBPL1, STARD7, STAT1, STAT3, STC2, STEEP1, STIM2, STK16, STN1, STRAP, STRN3, STT3A, STX16, STYX, SUN1, SUPT4H1, SUPT7L, SUSD4, SUV39H1, SYMPK, SYS1, SYT1, SYT9, SYTL5, TAB3, TAF1A, TAF2, TAF4B, TAF7, TAF9B, TANK, TAOK1, TASOR2, TATDN2, TAX1BP1, TBC1D16, TBC1D20, TBC1D22A, TBC1D5, TBCB, TBL1XR1, TBPL1, TBX20, TBX3, TCAIM, TCEA1, TCEAL8, TCF3, TCTN1, TCTN2, TCTN3, TECPR1, TEN1, TENT2, TENT4A, TESK1, TET1, TEX2, TFAM, TFAP2A, TFB2M, TFIP11, THAP5, THAP7, THOC6, THOP1, THRAP3, TIAM1, TICAM1, TIGD1, TIMM21, TIMMDC1, TIPARP, TIPRL, TKFC, TLE3, TLE4, TLNRD1, TM7SF2, TM9SF3, TMED5, TMEM106C, TMEM109, TMEM128, TMEM129, TMEM132A, TMEM138, TMEM140, TMEM14B, TMEM167A, TMEM168, TMEM182, TMEM184C, TMEM185B, TMEM187, TMEM200C, TMEM208, TMEM209, TMEM230, TMEM248, TMEM250, TMEM259, TMEM45A, TMEM50A, TMEM51, TMEM60, TMEM68, TMEM69, TMEM71, TMEM79, TMEM94, TMPO, TMTC3, TMUB1, TNC, TNFAIP1, TNFRSF1A, TNFRSF21, TNIK, TNPO3, TNRC6A, TOGARAM1, TOMM40L, TOMM70, TOP3A, TOPBP1, TOR1AIP1, TOR1AIP2, TOR3A, TP53I3, TPCN1, TPM1, TPMT, TPST1, TRAF7, TRAK2, TRAM1, TRAPPC13, TREX2, TRIM14, TRIM16, TRIM41, TRIM8, TRMT1, TRMT112, TRMT2A, TRPM7, TRPS1, TRRAP, TRUB1, TSC22D2, TSC22D4, TSHZ1, TSLIG3A, TSSC4, TSTD3P, TTLL4, TUBE1, TUBGCP2, TUSC2, TUSC3, TUT4, TWNK, TXNDC12, TXNL4B, TYK2, TYW1, TYW3, TYW5, UAP1, UBA5, UBAP1, UBB, UBE2L6, UBE2V1, UBE3A, UBE3B, UBE3C, UBE4A, UBL3, UBLCP1, UBP1, UBR5, UBTF, UBXN11, UCK1, UCK2, UCP2, UGDH, UGP2, ULK2, UQCC1, UROD, USF1, USO1, USP10, USP16, USP18, USP25, USP32, USP37, USP46, USP8, UTP14C, UTP3, VAC14, VCF2, VEGFB, VEZT, VMP1, VPS37A, VPS37B, VRK3, VTI1B, WAC, WAPL, WASF2, WASHC5, WBP1, WBP11, WDFY2, WDR12, WDR24, WDR4, WDR54, WDR82, WIPF2, WIPI2, WNK1, WNT5A, WRN, WRNIP1, WSB2, WWC2, XAGE2, XPOT, XPR1, XRCC2, XRCC6, YARS1, YEATS4, YIF1A, YIPF1, YIPF4, YTHDF1, ZBED11, ZBED3, ZBED4, ZBED5, ZBTB10, ZBTB20, ZBTB21, ZBTB38, ZBTB4, ZBTB40, ZC3H11A, ZC3H18, ZC3H7B, ZCCHC8, ZCRB1, ZDHHC1, ZDHHC3, ZDHHC4, ZDHHC5, ZDHHC6, ZDHHC7, ZDHHC8, ZDHHC9, ZFAND1, ZFAND2A, ZFHX3, ZFP62, ZFYVE26, ZFYVE9, ZHX1, ZHX1-C8orf76, ZHX3, ZNF107, ZNF140, ZNF142, ZNF146, ZNF214, ZNF217, ZNF222, ZNF23, ZNF248, ZNF260, ZNF266, ZNF282, ZNF283, ZNF287, ZNF316, ZNF317, ZNF32, ZNF329, ZNF33A, ZNF350, ZNF382, ZNF391, ZNF41, ZNF410, ZNF45, ZNF496, ZNF510, ZNF518A, ZNF521, ZNF524, ZNF526, ZNF529, ZNF544, ZNF548, ZNF550, ZNF557, ZNF567, ZNF576, ZNF585A, ZNF587B, ZNF599, ZNF614, ZNF621, ZNF664, ZNF668, ZNF678, ZNF689, ZNF71, ZNF74, ZNF749, ZNF76, ZNF770, ZNF791, ZNF83, ZNF860, ZNF875, ZNRF2, ZNRF3, ZSCAN32, ZSWIM1, ZSWIM8, ZZZ3

Column: pone.0222459.s003.xlsx-Experiment_specific_annotation-gene_symbol
Genes (846): ABHD2, ABL1, ACAA2, ACADM, ACTMAP, ACVR2B, ADAR, ADAT3, ADNP, ADORA2B, AGBL5, AGGF1, AKAP1, AKAP10, AKT1, AKT1S1, ALDH1B1, ALG12, ALKBH2, AMOTL1, AMZ2, ANAPC1, ANAPC11, ANGEL2, ANKH, ANKRD11, ANKRD13C, ANKRD49, AP1AR, AP1G1, AP4E1, AP5M1, APCDD1, APMAP, AREL1, ARID1B, ARL5A, ARPC4, ASIC1, ASNSD1, ASS1, ATAD2, ATAD5, ATF2, ATF4, ATF5, ATG5, ATP13A2, ATP2B1, ATXN1, AUP1, AURKAIP1, AZI2, B3GNT5, B4GALT3, BAHCC1, BAP1, BCAP31, BCKDK, BCL2L11, BCL2L2, BCL9, BECN1, BEX3, BIRC2, BIVM, BLCAP, BLTP3B, BLZF1, BMAL1, BMI1, BMP2, BMPR2, BPGM, BROX, BRWD1, BRWD3, BTG1, BUD31, C11orf24, C1orf21, C21orf58, C6orf62, CA11, CABIN1, CACYBP, CANT1, CAPN10, CAPZA1, CCAR1, CCDC106, CCDC169-SOHLH2, CCDC186, CCDC88A, CCDC90B, CCDC92, CCNB1IP1, CCNI, CCNK, CCP110, CD63, CDC27, CDC42BPA, CDC42EP1, CDC42SE1, CDH7, CDIPT, CDK16, CDK17, CDKL2, CDKN2B, CDKN2C, CENPL, CENPN, CENPO, CEP104, CEP128, CEP19, CEP290, CEP68, CEP89, CES2, CFLAR, CGGBP1, CHCHD4, CHID1, CHMP2B, CHST15, CHST3, CIB2, CILK1, CLCN3, CLCN4, CLN3, CLPP, CMSS1, CNOT1, CNOT7, COA1, COA4, COMMD7, COQ4, COX16, COX20, CPSF2, CPSF3, CREB3, CRKL, CTCF, CTR9, CUEDC2, CUL5, CWC27, CXXC4, CYB561A3, CYGB, CYLD, DACH1, DAG1, DCAF11, DCAF12, DCAF16, DCAF6, DCLRE1B, DCP2, DCUN1D3, DDHD2, DDX23, DDX46, DEF8, DEMA1, DENND5A, DEPDC1, DEPDC5, DHX30, DHX34, DLAT, DNAJB11, DNAJC19, DNAJC2, DNAJC22, DR1, DRAM2, DROSHA, DYRK1B, E2F1, EBAG9, ECHDC1, ECSIT, EFNB1, EFNB2, EGLN2, EIF2D, EIF2S3, EIF4G1, EIF4G2, EIF5, EIPR1, EMC6, EMC9, EMD, ENTPD4, ENTPD7, EP300, EPN2, EPRS1, EPS15, ERBIN, ERCC6L2, ERGIC2, ETF1, EVC, EVL, EXO1, EXOC5, EXT1, EXTL2, EYA4, FAABTP, FAM120AOS, FAM13B, FAM234A, FANCI, FASTK, FASTKD4, FBXL13, FBXL19, FBXL4, FBXO5, FBXO8, FBXO9, FBXW2, FBXW5, FEM1B, FGF5, FGFR1, FGFR2, FIS1, FIZ1, FKRP, FKTN, FLI1, FMN2, FNDC3A, FOXG1, FTSJ3, FURIN, FUT1, FUZ, FYRD1, FZD1, FZD3, FZD5, GALM, GAS1, GBA2, GDAP2, GEMIN6, GFM2, GGA1, GGPS1, GLT8D1, GMCL1, GNAL, GNPAT, GOLGA3, GOLIM4, GOLPH3, GPAT4, GPATCH4, GPBP1, GPBP1L1, GPR75-ASB3, GRB10, GSK3B, GSTCD, GUCD1, GUCY1A1, HAX1, HDAC5, HDLBP, HELZ, HERPUD2, HIPK1, HMGXB3, HNRNPUL1, HOMER1, HOMER2, HOXC4, HPS1, HPS4, HS3ST3B1, HSPBP1, HYCC2, IBTK, ICE1, IFNAR1, IFRD2, IGBP1, IGSF3, IKBIP, IL4I1, ING5, INO80, INO80E, IRAK1BP1, IRF2BPL, ISG20L2, ITCH, ITGA1, ITPRIPL2, JAKMIP2, JOSD1, JOSD2, KARS1, KAT6A, KATNB1, KDF1, KDM5A, KEAP1, KIAA0319L, KIAA1191, KIF1C, KIF2A, KIF5B, KIRREL1, KLF4, KLHL15, KLHL24, KXD1, LCMT1, LCOR, LGI2, LHFPL6, LINGO1, LMBR1, LMBR1L, LMTK2, LPGAT1, LRATD2, LRFN3, LRIG1, LRIG2, LRRC14, LRRC37B, LRRC42, LRRC45, LRRC61, LRRC8A, LSM1, LSM10, LSR, LTAP1, LYSMD1, LYSMD3, LYSMD4, LZIC, LZTR1, MAF1, MAN1A2, MANEA, MANSC1, MAP2K3, MAP3K11, MAP3K8, MAPK4, MAPK6, MAPKAP1, MAPKAPK3, MAPKAPK5, MARCHF5, MARCHF9, MAVS, MBD4, MBNL1, MBNL2, MBTPS1, MCRS1, MDGA1, MDM2, MECP2, MED1, MED16, MEGF8, METTL23, METTL25B, METTL4, MFN1, MFN2, MGAT1, MGAT2, MGAT4B, MGAT5, MINDY1, MINDY2, MINDY3, MKKS, MLEC, MLLT3, MMADHC, MMGT1, MMS22L, MN1, MON1B, MORN2, MORN4, MOSPD3, MPHOSPH10, MPHOSPH9, MRPL11, MRPL18, MRPL40, MRRF, MRS2, MRTFA, MSL1, MTF2, MTMR14, MTMR2, MTR, MYO10, MYO9A, MYPOP, N4BP2L2, NAA16, NAA60, NARS1, NBEAL1, NBPF1, NCKAP5L, NCOA3, NCOA7, NCOR1, NDC1, NDC80, NDUFAF8, NEMF, NETO2, NF2, NIPA2, NIPAL3, NLGN2, NR1D1, NR1D2, NR2F6, NRARP, NRAS, NRP1, NRSN2, NSMF, NSUN3, NSUN6, NUDT2, NUDT21, NUDT3, NUDT5, OFD1, OTUD4, P2RX5, PABIR2, PAK4, PAM, PAPOLA, PCDH9, PCDHGC3, PCGF5, PCM1, PCNX1, PCSK7, PDCD10, PDE8A, PDGFA, PDIK1L, PDS5A, PEAK1, PEX26, PGBD1, PHGDH, PHTF1, PIDD1, PIGC, PIGM, PIK3R2, PITPNM1, PKIA, PKN3, PLK4, PLPPR2, PLXNB2, POFUT3, POLG, POLR1D, POLR2I, POLR2M, POLR3H, POM121, POM121C, POMK, POPDC1, POPDC3, PPARD, PPIP5K2, PPM1B, PPM1F, PPP1R15A, PPP1R15B, PPP1R16A, PPP1R26, PPP2R3C, PPP6R2, PPTC7, PRDM4, PREB, PRKD3, PRMT2, PROSER1, PRR5L, PSEN2, PSKH1, PTBP3, PTEN, PTGES2, PTP4A1, PTP4A2, PTPN13, PTPN4, PTPRF, PTRH2, PWP1, R3HDM1, R3HDM2, RAB11FIP2, RAB31, RAB3IP, RAB9A, RABL6, RAF1, RAI1, RALGPS2, RALY, RASL10B, RBCK1, RBM10, RBM17, RBSN, RCC1, RCC1L, RDH10, RECQL4, RELL2, REST, RFC1, RFC5, RHNO1, RIC8A, RINT1, RIOK1, RITA1, RMI1, RNF10, RNF11, RNF13, RNF138, RNF14, RNF144A, RNF152, RNF168, RNF2, RNF26, RNF34, RNF40, RNF41, RNF43, RNF6, RNF8, RNFT1, RPGR, RPS10, RPS12, RPS26, RSPRY1, SAC3D1, SAR1B, SAT1, SAV1, SCAF11, SCAF4, SCARB1, SCLT1, SCMH1, SCML1, SCN9A, SCPEP1, SEC11C, SEC14L1, SEC23A, SEC31A, SEMA3E, SEMA6A, SERF2, SERINC3, SERTAD2, SESN1, SF3B3, SGMS1, SGSM3, SH2B3, SH3BP4, SH3BP5L, SHB, SIM2, SIMC1, SIPA1, SIPA1L3, SIRT2, SLC10A3, SLC16A14, SLC20A1, SLC25A26, SLC25A38, SLC25A39, SLC25A40, SLC25A44, SLC2A3, SLC30A4, SLC30A5, SLC30A9, SLC33A2, SLC35A4, SLC35B1, SLC35C1, SLC35E3, SLC35F5, SLC37A1, SLC38A1, SLC39A6, SLC39A9, SLC41A1, SLC44A1, SLC5A6, SLC7A6, SLC9B2, SLC9D1, SLCO5A1, SLF2, SMAD4, SMAD5, SMAD6, SMAD7, SMCR8, SMG5, SMIM15, SMUG1, SNN, SNRNP25, SNRPA, SNTB1, SNX13, SNX17, SOCS4, SOX12, SOX4, SPAST, SPATS2, SPINDOC, SPRED2, SRCAP, SREBF2, SRF, SSBP4, ST3GAL2, ST3GAL3, STAM2, STAMBPL1, STARD7, STAT1, STC2, STEEP1, STK16, STRAP, SUPT4H1, SYT9, SYTL5, TAF4B, TAF7, TANK, TAOK1, TASOR2, TATDN2, TBC1D16, TBCB, TBX20, TCTN1, TCTN2, TCTN3, TEN1, TENT2, TESK1, TET1, THAP5, THAP7, THOC6, TIAM1, TIGD1, TIMM21, TIMMDC1, TIPARP, TIPRL, TKFC, TLE3, TLE4, TLNRD1, TMED5, TMEM106C, TMEM128, TMEM129, TMEM138, TMEM182, TMEM184C, TMEM208, TMEM250, TMEM259, TMEM50A, TMEM68, TMEM69, TMEM94, TMTC3, TMUB1, TNC, TNFAIP1, TNFRSF21, TNIK, TNPO3, TOGARAM1, TOMM70, TOP3A, TOR1AIP2, TOR3A, TPST1, TRAPPC13, TREX2, TRIM14, TRIM16, TRIM41, TRPM7, TRRAP, TRUB1, TSC22D2, TSC22D4, TSSC4, TSTD3P, TTLL4, TUBGCP2, TWNK, TXNDC12, TYW1, TYW3, TYW5, UBA5, UBAP1, UBB, UBE2V1, UBE4A, UBL3, UCK1, UCK2, UCP2, UGDH, ULK2, USF1, USP16, USP25, USP37, USP8, UTP14C, VCF2, VEGFB, VPS37A, VRK3, WAC, WAPL, WASHC5, WBP1, WBP11, WDR24, WNK1, WWC2, XPOT, YIPF1, ZBED11, ZBED3, ZBTB21, ZBTB4, ZC3H11A, ZCCHC8, ZCRB1, ZDHHC3, ZDHHC5, ZDHHC6, ZDHHC7, ZDHHC9, ZFAND1, ZFAND2A, ZFP62, ZFYVE9, ZHX1, ZNF107, ZNF140, ZNF142, ZNF146, ZNF214, ZNF222, ZNF23, ZNF260, ZNF287, ZNF32, ZNF329, ZNF33A, ZNF350, ZNF382, ZNF410, ZNF45, ZNF510, ZNF518A, ZNF526, ZNF529, ZNF544, ZNF548, ZNF550, ZNF567, ZNF576, ZNF585A, ZNF587B, ZNF599, ZNF614, ZNF621, ZNF664, ZNF668, ZNF678, ZNF71, ZNF74, ZNF76, ZNF875, ZNRF2, ZNRF3, ZZZ3
